Paper: PMC10990974
Gene lists read by software from the paper's tables and supplementary files (Rummagene). Names were converted to human gene symbols, whatever the organism studied; row order is not kept.

Column: mmc2.xlsx-Curated_ERRa_interactors_112-BioGRID
Genes (61): PPARGC1B NR0B1 CUL3 FUS NCOA1 NXF1 IPO13 PSMC5 PPARG GYPB STAU1 NSD1 HTRA2 ADH5 ZNF606 DUT MAP2K5 HIF1A PROX1 TGFB1 PTGES2 TNNI2 NCOA3 MTDH TFAP4 RNF4 C2CD5 SMARCD3 ATXN1 SP1 MEN1 TRIM25 STUB1 BRPF3 FAM9A ARL2 PPARGC1A NR0B2 SIRT1 NCOA2 EXOSC6 HNRNPH1 REL WDR36 MACF1 KAT2B PIAS4 ESR1 CIC IMMP1L HDAC8 IMMP2L HDAC5 LYST KDM2B DPP8 NRIP1 ESRRB ESRRG PRKN RXRA

Column: mmc2.xlsx-Curated_ERRa_interactors_112-HuRI
Genes (9): NCOA3 FAM9A NCOA1 NRIP1 REL TNNI2 PPARGC1A RNF4 ESRRG

Column: mmc2.xlsx-Curated_ERRa_interactors_112-IID
Genes (48): HDAC8 TFF1 WDR36 IMMP1L MACF1 REL MTDH IPO13 MAP2K5 EXOSC6 FUS HNRNPH1 SUMO3 DUT GTF2B STUB1 NXF1 ATXN1 PDK4 PRKN SMARCD3 HTRA2 PSMC5 SUMO2 FAM9A LYST GYPB TFAP4 PROX1 DEK UBA2 SAE1 IL31 BRPF3 C2CD5 CIC CCL20 NSD1 PNRC2 KAT8 ADH5 IMMP2L TRIM25 SUMO1 IL32 ZNF606 RNF4 CCL28

Column: mmc2.xlsx-Curated_ERRa_interactors_112-STRING
Genes (72): RXRA AKIRIN2 HDAC5 NCOA1 DUT PNRC2 LYST DEK NCOR2 RBM22 SMARCD3 GYPB ARNT FAM9A SAE1 TADA1 WDR36 TFAP4 ESR1 NPAS2 PPRC1 UBA2 C2CD5 PROX1 PRKN SIRT1 NR0B1 HSP90AB1 BMAL1 UBE2I HIF1A TRAP1 SUMO1 EXOSC6 PPARGC1A NCOA3 STUB1 ESRRB KDM2B NCOR1 SUMO3 PDK4 PPARGC1B NCOA2 HDAC8 TFF1 NRIP1 HNRNPH1 MAP2K5 CLOCK AKIRIN1 FUS PSMC5 PASD1 SUMO2 ZNF606 TNNI2 SGF29 KAT2B HSP90AA1 TSC1 ESRRG IPO13 PTGES2 PPARG MTDH BMAL2 SP1 HSP90B1 ARNT2 PIAS4 BRPF3

Column: mmc2.xlsx-Curated_ERRa_interactors_112-Total_ERRa_interactors_from_BioGRID_HuRI_IID_and_STRING_HUMAN_or_MOUSE_112
Genes (106): NCOA3 SIRT1 FUS JAZF1 SAE1 RXRA CREBZF PSMC5 IL32 TADA1 STAU1 PPARGC1A ESRRG NCOA2 MEN1 AKIRIN1 REL NCOR2 DPP8 HTRA2 CIC NCOA1 SUMO1 TGFB1 ZC3H7A ARNT SUMO2 ESRRB TSC1 PNRC2 CUL3 TFAP4 SMARCD3 HNRNPH1 STIP1 EXOSC6 TFCP2L1 MTDH STUB1 NCOR1 MACF1 NXF1 NRIP1 CCL20 FAM9A HDAC5 AKIRIN2 BRPF3 ZNF606 MAP2K5 IPO13 TNNI2 HIF1A HSP90AA1 ARL2 PPARGC1B KAT2B DUT PIAS4 NR0B2 PASD1 GTF2B SP1 BMAL1 PROX1 TFF1 TTC12 NR0B1 ATXN1 PRKN IMMP1L TTC28 NPAS2 ESR1 CLOCK TRAP1 C2CD5 IL31 SUMO3 ARNT2 NSD1 ZC3H7B LYST PDK4 CCL28 HSP90B1 GYPB PTGES2 PPRC1 RBM22 RNF4 UBE2I DEK UBA2 IMMP2L KAT8 HSP90AB1 TRIM25 SGF29 ADH5 KDM2B HDAC8 BMAL2 WDR36 PPARG CEBPB

Column: mmc2.xlsx-Known_ERRa_RIME_interactors-Unnamed_3
Genes (6): NRIP1 PPARGC1B ESRRG PROX1 NCOR1 CEBPB
